Paper: PMC11513636
Gene lists read by software from the paper's tables and supplementary files (Rummagene). Names were converted to human gene symbols, whatever the organism studied; row order is not kept.

Column: 10020_2024_963_MOESM7_ESM.xlsx-top100DEGs-Table_S1_Top_differentially_expressed_genes_between_PAH_and_control_groups; 10020_2024_963_MOESM8_ESM.xlsx-Table_S2-Table_S2_Contribution_scores_of_different_cell_types
Genes (99): A2M, ACKR1, ACTA2, ADIRF, AGER, AQP1, ARL4C, BCAM, C11orf96, C1R, C1S, CALD1, CAV1, CAVIN1, CCL3, CCL5, CCN1, CCN2, CCND1, CD247, CD7, CD93, CFD, CLDN5, CLEC14A, CLU, COL18A1, COL1A1, COL1A2, COL4A1, COL4A2, COL6A1, COL6A2, CORO1A, COXFA4L3, CRIP2, CSRP1, CST7, DCN, DUSP2, ECSCR, EDN1, EGFL7, EMP2, EPHX1, EREG, ESAM, FAM43A, FCN3, FGFBP2, FN1, G0S2, GAS6, GNG11, GZMA, GZMB, GZMH, GZMM, HBB, HEG1, HPGDS, HSPG2, HYAL2, ID1, IGFBP2, IGFBP4, IGFBP5, IGFBP6, JCHAIN, LIMCH1, LMCD1, LTBP4, MGP, MYL9, NBL1, NHERF2, NOTCH4, NPDC1, PLAC9, PPP1R14A, PRSS23, PTGDS, RAMP2, RAMP3, RARRES2, RGS5, S100A16, S100A9, SELENOP, SFTPA1, SOD3, SPARC, SPARCL1, SYTL3, TAGLN, TCF4, TCIM, TIMP3, TNFSF10

Column: 10020_2024_963_MOESM10_ESM.xlsx-Table_S4-Table_S4_Significant_EC3_marker_genes
Genes (590): ABHD14B, ABHD17B, ABHD2, ABO, ACADS, ACAT2, ACBD6, ACKR2, ACKR5, ADAM10, ADAM19, ADD3, ADIRF, AFAP1L1, AGFG2, AGTRAP, AIG1, AK4, AKAP12, ALDH1A1, ALDH3A2, ANGPT2, ANGPTL2, ANKRD39, ANKS1A, ANTXR2, ANXA2, ANXA4, AP2A2, APBA2, APH1B, APOD, ARID5B, ARL4A, ARL6IP1, ART4, ARV1, ASCC1, ASGR1, ASL, ATIC, AZI2, B3GNT7, BACE2, BCAP29, BCAR1, BCAT1, BCL7C, BEX4, BHMT2, BID, BLCAP, BLVRA, BLVRB, BMP2K, C15orf61, C17orf58, C17orf67, C1orf198, C1orf21, C6orf141, C9orf85, CALHM2, CAMK1, CAMKK2, CAPN2, CAPZB, CARD10, CARD6, CASK, CAVIN2, CBY1, CCDC43, CCDC80, CCDC90B, CCL21, CCND2, CCNDBP1, CD36, CD47, CD9, CDC42EP5, CDIPT, CDKN2C, CETN2, CFAP97, CFH, CFI, CHCHD10, CHKA, CHRDL1, CHST15, CISD1, CKS1B, CMTM3, CNKSR3, CNPY3, CNST, CNTNAP3B, COL6A2, COLEC12, COMMD8, COPS4, COPZ1, COQ9, CRACR2B, CREB5, CREBL2, CREG1, CRTAC1, CRYZL1, CST3, CTDSPL, CTHRC1, CTSD, CTSF, CUEDC2, CXXC5, CYB561A3, CYB5R3, DAB2, DBN1, DCTPP1, DDX10, DDX3Y, DEGS1, DENND2A, DHODH, DHRS12, DKK3, DLG1, DMTN, DNAJB12, DNASE1L1, DNASE2, DNPH1, DOCK5, DPYSL3, DSP, DST, DTD1, DTX1, EBP, ECSCR, EDEM2, EEA1, EEIG1, EFCC1, EFEMP1, EFHC1, EFNA5, EHD1, EHD2, EIF1AY, ELK3, ELN, EMILIN1, ENDOD1, ENOPH1, ENOSF1, ENTREP1, EPHX1, ERICH1, ESD, ETFB, ETHE1, FABP4, FABP5, FADD, FAM107B, FAM162B, FAM174B, FAM3C, FAM89A, FARS2, FARSA, FBLIM1, FBN1, FBXO17, FBXO25, FCGR2A, FEZ1, FGL2, FHL1, FHL2, FHL3, FILIP1, FILIP1L, FLNC, FLRT2, FLT4, FMOD, FRMD4B, FRMD6, FSCN1, FUCA2, FXYD6, G6PC3, GADD45GIP1, GALT, GAS7, GFUS, GGA1, GGT5, GLIPR2, GLIS3, GLMP, GLRB, GLT8D2, GNG11, GNG12, GON7, GOT2, GPATCH2, GPATCH4, GPM6A, GPRC5B, GRAP, GSS, GSTA4, GUCY1A1, GUSB, GYPC, H1-0, H1-10, HDIP1, HEBP1, HERPUD2, HES4, HIC1, HID1, HOMER3, HOXA7, HOXD8, HOXD9, HP, HRCT1, HS3ST1, HSD3B7, HSPB1, HTRA1, HYCC1, IARS2, ICMT, IFT38, IFT43, IFT57, IGF1, IGFBP5, IGFBP7, IL7, IMPDH1, INO80C, INSIG2, IPO11, IQCK, IRF8, ITGA9, ITSN1, JUP, KALRN, KANK3, KBTBD11, KCNN3, KCTD17, KEAP1, KIAA1671, KIF22, KLF6, KLHL4, KNOP1, KRT18, KRT8, LAMA4, LAMC1, LAPTM5, LAYN, LBR, LENG1, LIF, LIMS1, LMNA, LMO2, LOX, LPIN2, LRATD1, LRPAP1, LRRC42, LRRN4CL, LY96, LYN, LYVE1, MAF, MAGED1, MAN1A1, MAP1B, MAP3K1, MAP4K2, MAP7D3, MAPK7, MARCKS, MDFIC, MED10, MFAP2, MFAP4, MGAT4C, MGLL, MGST1, MINDY2, MINDY3, MMP14, MMRN1, MORN2, MPP1, MPP7, MPST, MRAS, MRC1, MRPL12, MRPL15, MRPL19, MRPL28, MRPL34, MRPL48, MRPS6, MSRB3, MTCH2, MTMR12, MYC, MYH10, MYL6B, MZT2A, NAAA, NARF, NAXE, NBL1, NCAPH2, NDN, NDRG2, NDUFS7, NDUFV1, NELFCD, NFATC2, NFIX, NHLRC3, NIBAN1, NICOL1, NID1, NNMT, NPEPPS, NPNT, NR2F1, NR2F2, NRP2, NT5C3B, NT5E, NTAN1, NTN1, NTPCR, NTS, NUDT4, OAF, OARD1, ODC1, OLFML2A, ORAI3, OSBPL1A, OSBPL5, P3H2, PACSIN2, PAICS, PALM, PAQR8, PARD6G, PCBD1, PCSK6, PDE1A, PDGFA, PDGFC, PDIA5, PDLIM3, PDLIM4, PDPN, PEPD, PERP, PEX10, PGAP4, PGLS, PGM1, PGM2L1, PGM5, PHLDB2, PIEZO2, PIGX, PKHD1L1, PLAC9, PLBD1, PLEKHA4, PLIN5, PLP2, PLSCR4, PMF1, PMVK, PNPLA2, POLR1F, POR, PPARG, PPFIBP1, PPIE, PPL, PPP1R13L, PPP1R14B, PPP1R2, PRKAA2, PRKAR1B, PRKCZ, PRKG1, PROCR, PROX1, PRR5, PRXL2A, PSMD9, PSMG1, PTPN3, PTPRE, PTX3, RAB11A, RAB11FIP1, RAB11FIP5, RARRES2, RASD1, RASGRP3, RASSF9, RBMS3, RBP1, RCSD1, RDH14, RECK, REEP1, RELN, REXO2, RGS16, RHBDD2, RHOD, RHOJ, RHOU, RNASEH2C, RNF187, ROBO3, ROGDI, RORA, RPS4Y1, RRAS2, RXYLT1, S100A10, SAT2, SBSPON, SCAMP4, SCAND1, SCARA3, SCN3B, SCN9A, SCNN1B, SELENOP, SEMA3A, SEMA3D, SEMA6A, SEPTIN9, SERGEF, SERINC5, SERTAD2, SESN3, SETD9, SFRP1, SGCE, SGIP1, SH3GL1, SHC1, SIRPA, SLC16A11, SLC18B1, SLC24A1, SLC25A4, SLC25A6, SLC27A3, SLC35A5, SLC35B2, SLC38A1, SLC39A14, SLC40A1, SLC43A3, SLC7A1, SLC9D1, SLCO2B1, SLU7, SMAD1, SMAGP, SMARCA1, SMIM10, SMIM19, SMOC1, SMTN, SMYD2, SNAI2, SNCA, SNCG, SNX2, SPSB1, SQOR, SRGAP3, STARD7, STMN1, STON2, STOX2, STX7, SUMF1, SUN2, SYNM, SYPL1, TBPL1, TBX1, TC2N, TCTN3, TDRP, TEX264, TFF3, TFPI, TGFBI, THEM6, THEMIS2, TIMP2, TIPE1, TIPE3, TLE1, TM4SF18, TMED3, TMEM120A, TMEM126B, TMEM140, TMEM220, TMEM222, TMEM242, TMEM45A, TMEM9, TMEM98, TMOD1, TMX4, TNFRSF11A, TNXB, TP53I11, TPBG, TPD52L2, TRAPPC6A, TRIB3, TRIOBP, TRIP6, TSPAN4, TSPAN5, TTF1, TUBA1A, TUBA4A, TUBB6, TXNL4B, TXNRD2, UBTD1, UFSP2, UGP2, UNC5B, UROD, UTP23, UTRN, VIM, VPS25, VPS35L, VTI1B, WASHC1, WDFY2, WFS1, XPA, YIPF5, ZBED11, ZBTB10, ZDHHC12, ZDHHC17, ZDHHC24, ZFTRAF1, ZFYVE21, ZNF467, ZNF521, ZNF581

Column: 10020_2024_963_MOESM11_ESM.xlsx-Figure_S5-Table_S5_Identified_PAH_differentially_expressed_genes_from_the_bulk_RNA-seq_cohort
Genes (67): AGBL1, ANPEP, AQP9, ASPN, BMP6, BPIFA1, BPIFB1, CCDC80, CCL21, CCL5, CD163, CD69, CHIT1, COL6A6, CPA3, CR1, CSF3R, CXCL12, CXCR1, DEPP1, DPT, EDN1, ELF5, ENPP2, ESM1, FABP4, GEM, GZMK, HAS2, HBB, HMOX1, IL1R2, LCN2, LTBP1, MFAP4, MGAM, MS4A15, MS4A2, MSMB, MXRA5, NQO1, OGN, PDE3A, PI15, PIEZO2, POSTN, RGS1, RGS5, RIPOR2, RNASE2, ROBO2, S100A12, S100A8, S100A9, SAA1, SERPINA3, SFRP2, SIGLEC10, SLC18A2, SLCO4A1, SPP1, SULT1B1, THY1, TIMP4, VCAM1, VNN2, WIF1

Column: 10020_2024_963_MOESM12_ESM.xlsx-Sheet1-Unnamed_1
Genes (60): ABCA1, ACKR3, AFDN, AGRP, AHCYL2, ANKRD22, ANXA6, ARGLU1, BATF, C2orf81, CAVIN1, CBY1, CCN1, CD274, CDC42EP3, CHML, CKS1B, CLXN, CNEP1R1, DNAH5, DOK4, ERN1, FUCA1, GM2A, GPC4, GPR34, HCK, HMGCS1, HMOX1, KCNRG, KCNS3, KLF2, LAPTM4B, MACF1, MARCO, MNAT1, MSR1, MSRB3, MT1H, MYH11, PCNA, PLA2G2A, PLLP, PLPP2, PPP2R3A, PTGDS, RAMP2, RARRES2, RBPMS, RMDN2, SIX1, SMAGP, SNTN, STC1, TAGLN, TC2N, TCHH, TEKT2, TMEM38B, TMEM91
